Paper: PMC3728337
Gene lists read by software from the paper's tables and supplementary files (Rummagene). Names were converted to human gene symbols, whatever the organism studied; row order is not kept.

Column: pone.0069414.s005.docx-0-Gene
Caption: to a final 10 μl volume (primers and modified sequences in Tables S2 and **S3**)  Oligonucleotide primers for determination of copy-number status of 24 different genes by mrcPCR. (DOCX)  Click here for additional data file
Genes (22): ABCB1 AKT1 AURKA AURKB EGFR ERBB2 ERBB3 FGFR1 IGF1 IGF1R KDR KIT MAP2K1 MAP2K2 MET MYC PDGFRA PDGFRB PIK3CA PTK2 RAF1 TOP2A

Column: pone.0069414.s003.docx-0-Gene
Caption: cancer type. To accommodate such needs, mrcPCR method was developed for 24 drug-target genes (**Table S1**)  24 drug-target genes for determination of copy number by mrcPCR. (DOCX)  Click here for additional data file
Genes (20): ABCB1 AURKA AURKB EGFR ERBB2 ERBB3 FGFR1 IGF1R KDR KIT MAP2K1 MAP2K2 MET MYC PDGFRA PDGFRB PIK3CA PTK2 RAF1 TOP2A
